Gene lists read by software from the paper's tables and supplementary files (Rummagene). Names were converted to human gene symbols, whatever the organism studied; row order is not kept.

Genes (926): A1BG, A2M, ABAT, ABCA2, ABHD12B, ABHD14A, ABI3BP, ACHE, ACO2, ACYP2, ADA2, ADAM10, ADAM11, ADAM15, ADAM22, ADAM9, ADAMDEC1, ADAMTS1, ADAMTS4, ADAMTS8, ADGRB1, ADGRB2, ADGRB3, ADGRL1, ADGRL3, ADM, AEBP1, AFM, AGRN, AGT, AHSG, ALAD, ALB, ALCAM, ALDOA, ALDOC, AMBP, ANG, ANGPTL7, ANK1, ANXA5, AP2B1, APLP1, APLP2, APOA1, APOA2, APOA4, APOB, APOC1, APOC2, APOC3, APOD, APOE, APOF, APOH, APOL1, APOM, APP, ARSA, ART3, ASAH1, ATAD2, ATP1B1, ATP2A2, ATP5F1A, ATP5F1B, ATP6AP1, ATP6AP2, ATRN, AXL, AZGP1, B2M, B3GALNT1, B3GNT2, B4GALT1, B4GAT1, BAMBI, BASP1, BCAM, BCAN, BCHE, BGN, BLMH, BLVRB, BMP1, BPNT2, BSG, BTD, C11orf87, C16orf89, C1QA, C1QB, C1QC, C1QTNF4, C1R, C1RL, C1S, C1orf56, C2, C3, C3AR1, C4A, C4B, C4BPA, C5, C6, C7, C8A, C8B, C8G, C9, CA1, CA11, CA2, CACHD1, CACNA2D1, CACNA2D2, CACNA2D3, CADM1, CADM2, CADM3, CADM4, CALB1, CALR, CALY, CAMK2A, CAMK2B, CAMK2D, CANT1, CARTPT, CASP14, CAT, CBLN1, CBLN2, CBLN3, CBLN4, CBR1, CCK, CCL14, CCN2, CD109, CD14, CD163, CD200, CD248, CD320, CD44, CD59, CD5L, CD74, CD81, CD84, CD9, CD93, CD99, CD99L2, CDH10, CDH11, CDH13, CDH15, CDH18, CDH2, CDH20, CDH4, CDH5, CDH6, CDH8, CEL, CELSR2, CEMIP, CFB, CFD, CFH, CFHR1, CFHR2, CFI, CFL1, CFP, CGREF1, CHAD, CHGA, CHGB, CHI3L1, CHI3L2, CHIT1, CHL1, CHRD, CHRDL1, CHST10, CHST15, CILP, CKB, CLEC11A, CLEC3B, CLN5, CLSTN1, CLSTN2, CLSTN3, CLU, CNDP1, CNTFR, CNTN1, CNTN2, CNTN3, CNTN4, CNTN6, CNTNAP2, CNTNAP4, COCH, COL14A1, COL15A1, COL16A1, COL18A1, COL1A1, COL1A2, COL21A1, COL3A1, COL4A2, COL5A1, COL6A1, COL6A2, COL6A3, COLEC12, COMP, COTL1, CP, CPB2, CPE, CPM, CPN1, CPN2, CPQ, CPVL, CPXM2, CRABP1, CRISPLD1, CRTAC1, CRYM, CSF1, CSF1R, CSF2RA, CSPG4, CSPG5, CST3, CST6, CTBS, CTSB, CTSC, CTSD, CTSF, CTSH, CTSL, CTSO, CTSS, CTSZ, CUTA, CXCL12, CXCL16, CYP4V2, CYTL1, DAG1, DBI, DCD, DCDC1, DCN, DDAH1, DDB1, DDR1, DEFB1, DGCR2, DIPK1C, DKK3, DLD, DLK2, DNER, DPP7, DSC1, DSC2, DSC3, DSG2, ECM1, ECM2, ECRG4, EFCAB14, EFEMP1, EFEMP2, EFNA1, EFNA3, EFNA5, EFNB1, EFNB2, ELN, ENDOD1, ENO1, ENO2, ENPP2, ENPP6, EPHA10, EPHA4, EPHA5, EPHA7, EPHB2, EPHB6, ERAP1, ESD, EXT1, EXTL2, EXTL3, F10, F11, F12, F13A1, F13B, F2, F5, F9, FABP3, FABP5, FAIM2, FAM171A1, FAM20B, FAM20C, FAM3C, FAT2, FBLN1, FBLN2, FBLN5, FBLN7, FBN1, FCGBP, FCGR3A, FCN3, FETUB, FGA, FGB, FGFR1, FGFR2, FGFR3, FGG, FGL2, FMOD, FN1, FRRS1L, FRZB, FSCN1, FSTL1, FSTL3, FSTL4, FSTL5, FTL, FUCA1, FUCA2, FXYD6, GAA, GABARAPL2, GALC, GALNT10, GALNT13, GALNT15, GALNT18, GALNT2, GALNT6, GALNT7, GANAB, GAP43, GAPDH, GAS6, GASK1A, GC, GCNT1, GDA, GDF11, GDI1, GDI2, GFRA2, GFRA3, GGCT, GGH, GM2A, GMFB, GNPTG, GNS, GOLIM4, GOLM1, GOLM2, GOT1, GPC1, GPLD1, GPNMB, GPR158, GPR37, GPR37L1, GPX3, GRIA4, GSN, GSTO1, GSTP1, H4C1, HABP2, HADHB, HAVCR2, HBA1, HBB, HBD, HEG1, HELZ, HERC6, HEXA, HEXB, HGFAC, HLA-A, HLA-C, HP, HPR, HPRT1, HPX, HRG, HS6ST3, HSP90B1, HSPA13, HSPA5, HSPA9, HSPD1, HSPE1, HSPG2, HTRA1, HYAL1, HYOU1, ICAM1, ICAM2, ICAM5, ICOSLG, IDS, IFNAR2, IGF1, IGF2, IGFALS, IGFBP2, IGFBP3, IGFBP4, IGFBP5, IGFBP6, IGFBP7, IGL, IGLL1, IGLON5, IGSF21, IGSF8, IL18BP, IL1RAP, IL6ST, IMMT, IMPA1, INAFM2, ISLR, ISLR2, ITIH1, ITIH2, ITIH3, ITIH4, ITIH5, ITM2B, ITM2C, JAM2, JAM3, JCHAIN, KEL, KIAA0319, KIAA0319L, KIAA1549L, KIT, KLK11, KLK6, KLK7, KLKB1, KNG1, KRT1, KRT10, KRT14, KRT16, KRT2, KRT5, KRT9, L1CAM, LAIR1, LAMA2, LAMA5, LAMB1, LAMB2, LAMC1, LAMP1, LAMP2, LBP, LCAT, LCP1, LDHA, LDHB, LEP, LFNG, LGALS1, LGALS3, LGALS3BP, LGALS7, LINGO1, LIPA, LMAN1, LMAN2, LPA, LRG1, LRP1, LRP11, LRRC4B, LRRTM2, LRTM2, LSAMP, LTBP1, LTBP2, LTBP4, LUM, LY6E, LY6H, LYVE1, LYZ, MAG, MAN1A1, MAN1B1, MAN1C1, MAN2A1, MAN2A2, MANBA, MANEAL, MANSC1, MARCKS, MASP1, MATN2, MB, MCAM, MCFD2, MDGA1, MDGA2, MDH1, MDH2, MEGF10, MEGF8, MEGF9, MERTK, METRN, METRNL, MFAP4, MFAP5, MFGE8, MFRP, MGAT1, MGP, MIA, MINPP1, MLEC, MMP14, MMP17, MMP2, MMRN2, MOG, MRC1, MRC2, MSLN, MSN, MST1, MSTN, MXRA8, MYOC, NAGA, NAGLU, NBL1, NCAM1, NCAM2, NCAN, NDRG2, NDRG4, NDUFS1, NEBL, NECTIN1, NEFM, NEGR1, NELL2, NENF, NEO1, NEU1, NFASC, NICOL1, NID1, NID2, NLGN1, NLGN2, NOTCH3, NPC2, NPDC1, NPEPPS, NPPC, NPTN, NPTX1, NPTX2, NPTXR, NPY, NQO1, NQO2, NRCAM, NRN1, NRP1, NRP2, NRXN1, NRXN2, NRXN3, NSF, NSG1, NTM, NTNG1, NTRK2, NUCB1, NUCB2, NUTF2, NXPH4, OAF, OGN, OLFM1, OLFM2, OLFML3, OMD, OMG, OPCML, ORM1, ORM2, OSCAR, OXT, P4HB, PAM, PAMR1, PAPLN, PARK7, PATJ, PCDH1, PCDH10, PCDH17, PCDH7, PCDH8, PCDH9, PCDHAC2, PCDHGC3, PCDHGC5, PCMT1, PCOLCE, PCSK1, PCSK1N, PCSK2, PCSK9, PCYOX1, PDGFA, PDGFB, PDGFRB, PDIA3, PDIA4, PDIA6, PDYN, PEBP1, PEBP4, PENK, PFN1, PGAM1, PGK1, PGLYRP2, PGM1, PGRMC1, PHB1, PI16, PIK3IP1, PILRA, PIP, PKM, PLA2G15, PLAUR, PLBD2, PLD3, PLD4, PLG, PLOD1, PLOD3, PLTP, PLXDC1, PLXDC2, PLXNB1, PLXNB2, PLXNB3, PNOC, PODXL2, POMGNT1, PON1, POSTN, PPBP, PPIA, PPIB, PPIC, PRAP1, PRCP, PRDX1, PRDX2, PRDX6, PRELP, PRG4, PRKCSH, PRNP, PROC, PROCR, PROS1, PROZ, PRRG1, PRRT1, PRRT2, PRRT3, PRSS23, PSAP, PTGDS, PTN, PTPRD, PTPRF, PTPRG, PTPRJ, PTPRK, PTPRN, PTPRN2, PTPRR, PTPRS, PTPRT, PTPRZ1, PVR, QDPR, QPCT, QSOX1, QSOX2, RARRES2, RBP3, RBP4, RCN2, REG3A, RELN, RELT, RGMA, RGMB, RNASE1, RNASE4, RNASET2, ROBO1, ROBO4, RTBDN, RTN4R, RTN4RL1, RTN4RL2, RYR3, S100A1, S100A9, S100B, S1PR1, SAA1, SAA4, SBSN, SCCPDH, SCG2, SCG3, SCG5, SCGB1A1, SCN3B, SCRG1, SDCBP, SDF4, SECTM1, SELENBP1, SELENOM, SELENOP, SELL, SEMA3B, SEMA3C, SEMA3G, SEMA4B, SEMA4D, SEMA6A, SEMA6B, SEMA6D, SEMA7A, SERPINA1, SERPINA10, SERPINA3, SERPINA4, SERPINA5, SERPINA6, SERPINA7, SERPINC1, SERPIND1, SERPINE2, SERPINF1, SERPINF2, SERPING1, SERPINI1, SEZ6, SEZ6L, SEZ6L2, SFRP4, SGCE, SHBG, SHISA5, SHISA7, SIAE, SIRPA, SKP1, SLC12A2, SLC38A10, SLC39A10, SLC39A12, SLC3A2, SLC4A1, SLC5A5, SLIT1, SLITRK1, SLITRK3, SLITRK4, SLITRK5, SMOC1, SNCG, SNED1, SOD1, SOD3, SORCS1, SORCS3, SORL1, SORT1, SPARC, SPARCL1, SPINK5, SPINT2, SPOCK1, SPOCK2, SPOCK3, SPON1, SPON2, SPP1, SPRING1, SPTA1, SPTB, SRPX, SSC5D, SST, ST6GAL2, ST6GALNAC1, ST8SIA3, STC2, STXBP5, SULF2, SUSD5, SV2A, SYN2, TAFA1, TAFA2, TAGLN, TAGLN2, TALDO1, TCN2, TF, TFRC, TGFBI, TGFBR3, TGOLN2, THBS1, THBS2, THBS4, THY1, TIMP1, TIMP2, TIMP4, TK2, TMED7, TMEM132A, TMEM132C, TMEM132D, TMEM25, TMSB10, TMSB4X, TNFRSF1A, TNFRSF21, TNR, TNXB, TOMM22, TPBG, TPP1, TREM2, TTC9, TTR, TWSG1, TXN, TYRO3, UCHL1, UNC5B, UNC5C, VASN, VCAM1, VCAN, VDAC1, VDAC3, VGF, VIM, VMO1, VSIG4, VSTM2A, VSTM2B, VTN, VWF, WBP2, WFDC2, WFIKKN2, WIF1, WNK1, WSCD1, XXYLT1, XYLT1, YWHAB, YWHAE, YWHAG, YWHAZ, ZNF749, ZP2
Column: mmc3.xlsx-iBAQ_to_fmol_calcs_human-Unnamed_4

Genes (9): APOE, APP, C3, C5, CLU, SOD1, TF, TTR, YWHAB
Column: mmc5.pdf-1-Unnamed_2

Paper: PMC12090247
